Paper: PMC9387010
Source: Rummagene, which extracts columns of genes from supplementary tables. Genes are given as human symbols even where the study used another organism, and not in the table's order.

Column: 40104_2022_736_MOESM1_ESM.xlsx-Table_S4a-_15D_female-Unnamed_2
Caption: **1**  Additional file 1. RNA-seq libraries sequenced and transcriptional changes. Averages of traits for jejunum morphology and immuno-histochemical analyses according to interactions between sex and age and between sex and diet are provided in Table S1 and Table S2, respectively. Details on sequenced RNA-seq libraries are provided in Table S3. Comparisons among transcriptional profiles of same-sex and same-age chickens fed CN and GP diets compared to those of chickens fed the C diet, thus identifying significant DEGs, are shown in supplementary Tables S4, S5 and S6. Annotated genes significantly regulated in more than one comparison are listed in Tables S5. Gender-related and sex-related transcriptional changes are reported in Tables S5 and S6. Functional enrichment analysis is shown in Tables S7
Genes (9): CA7, CEMIP, CYP1A1, CYP1A2, NRBP2, NSG1, SRL, STEAP4, VEPH1

Column: 40104_2022_736_MOESM1_ESM.xlsx-Table_S4b-_15D_female-Unnamed_2
Genes (13): ALB, CA7, FANCA, GJB1, LRFN5, MMP1, MOG, NGEF, PDK4, PMP22, RLBP1, SLC6A14, VSTM2B

Column: 40104_2022_736_MOESM1_ESM.xlsx-Table_S4c-_35D_female-Unnamed_2
Genes (17): AGTR2, ANKRD9, BDKRB1, C1QC, F2RL3, GPR20, HORMAD1, INPP1, LAPTM4B, MYOCD, NMUR1, PCDH15, SCEL, SHQ1, SLC2A11, SLC6A14, TMEM45A

Column: 40104_2022_736_MOESM1_ESM.xlsx-Table_S4d-_35D_female-Unnamed_2
Genes (169): ABCG4, ACE2, ACKR5, ADD2, ALB, ALS2CL, ANGPTL5, ANK1, APOA4, APOB, APOLD1, ARHGEF4, ASCL1, ASPA, ASPHD2, B3GALT2, B3GALT5, BCO1, BDKRB1, BMP7, BTC, BTNL2, C1QTNF4, C1QTNF8, CA13, CA7, CACNA1D, CACNB2, CCR4, CD9, CDH2, CDK3, CLVS2, CNRIP1, CNTF, CORO2B, CPO, CPZ, CRTAC1, CSTA, CXCL12, CYP7B1, DNER, DTX1, ENPP3, EPB42, EPDR1, EVA1B, EVX1, F10, FAM13C, FAM184A, FAT3, FAXDC2, FGA, FGB, FGF7, FGG, FIBIN, FJX1, FNDC5, FUT7, GALNT15, GALNT18, GLP1R, GNB3, GPR161, GPR20, GPR21, GPT2, GRID1, HBA1, HEPHL1, HEY1, HLX, HORMAD1, HOXA2, HOXA3, HOXA4, HPSE2, HSPB7, IL13RA2, ITGA2B, ITGB6, JAM2, KCNJ8, KIAA1755, KRT40, KRT7, LAMB3, LCT, LRRC17, LRRTM3, MATN2, MEP1A, MEP1B, MOG, MPPED1, MSTN, MT3, MT4, MTMR7, MYOCD, NKX2-3, NMUR1, NPPC, NRAP, NRG2, NTN3, NXPH4, ODF2L, P2RX6, P3H2, PANX2, PEA15, PLCD3, PLD5, PLEKHH1, PLEKHS1, PPY, PTCHD1, RAD52, RAP1GAP, RASD1, RFX4, RHAG, RHOJ, RNF122, S100A11, S100A12, SCARB1, SCEL, SCUBE3, SEMA5B, SERTM1, SLC15A1, SLC34A2, SLC4A1, SLC5A12, SLC6A11, SLN, SMIM18, SMYD1, SNAI1, SOX10, SPAG16, SRD5A2, ST8SIA6, STAC, STC1, SV2C, SYNDIG1, TAL1, TCF15, TINAG, TLX3, TM6SF1, TPBG, TRAM2, TSPAN18, TUSC3, UNC5D, UNC93A, USP12, VEGFC, VSTM4, WASF3, WDPCP, XKR9

Column: 40104_2022_736_MOESM1_ESM.xlsx-Table_S4e-_15D_male-Unnamed_2
Genes (7): AKAP19, CYP1A1, ENPP7, INPP1, SLC13A1, STEAP4, SUSD2

Column: 40104_2022_736_MOESM1_ESM.xlsx-Table_S4f-_15D_male-Unnamed_2
Genes (17): BORCS6, ELAPOR2, GPX4, IL22, IMP3, INAFM2, LAMB3, LRFN1, MEA1, MLN, NKX2-3, NOXO1, PIGBOS1, RASD1, SFT2D3, SOCS3, ZNF467

Column: 40104_2022_736_MOESM1_ESM.xlsx-Table_S4g-_35D_male-Unnamed_2
Genes (6): AKR1D1, CCN3, IRX6, OTOP3, STON2, TGM4

Column: 40104_2022_736_MOESM1_ESM.xlsx-Table_S6a-Unnamed_2
Genes (159): ACAA2, ACO1, ACOT12, AK6, ALB, ALDH7A1, AMACR, AMH, AOPEP, AP3B1, APTX, ARB2A, ARRDC3, ARSK, ATG10, ATP5ME, ATP8B1, B4GALT1, BRIX1, C7, C9orf72, C9orf85, CAAP1, CCDC112, CCNH, CD72, CDKN2B, CDO1, CENPK, CEP120, CEP78, CETN3, CFAP69, CLTA, CNTLN, COX7C, CWC27, DCTN3, DHFR, DMXL1, DTWD2, EGFLAM, ELL2, ELP1, ERAP1, ERCC6L2, ERCC8, F2RL2, FAM174A, FAM219A, FANCC, FANCG, FEM1C, FOCAD, FOXD1, FXN, GALT, GLDC, GLRX, GNE, GNG10, GRAMD2B, GTSF1, HAUS6, HDHD2, HINT2, HSD17B4, HSDL2, IDUA, IFT74, IL7R, INIP, ISL1, KIAA1328, LIX1, LURAP1L, LYRM7, MBLAC2, MED18, MRPL17, MRPL50, MRPS27, MRPS30, MSH3, MTAP, MTREX, NAA35, NDUFAF2, NDUFS4, NIM1K, NMRK1, NOL6, NSA2, NUDT12, NUDT2, NUP155, PAX5, PHAX, PIK3C3, PLAA, POLR1E, PPIC, PPWD1, PRLR, PRXL2C, PSTPIP2, PTAR1, RAD1, RGP1, RICTOR, RIMOC1, RIOK2, RMI1, RNF20, RPL17, RPP25L, RPS23, RPS6, SKIC3, SLC44A1, SLF1, SMC2, SNCAIP, SPTLC1, SREK1IP1, SRFBP1, SRP19, STARD4, STC2, TAF1C, TARS1, TBCA, THAP1, TMEM167A, TMEM175, TMOD1, TNNT3, TPGS2, TPM2, TRAPPC13, TRIM14, TRIM36, TSTD2, TXN, UBAP2, UGCG, UTP15, VCP, WDR36, WDR41, WDR70, XPA, XRCC4, YTHDC2, ZCCHC7, ZCCHC9, ZFAND5, ZNF608, ZNG1A

Column: 40104_2022_736_MOESM1_ESM.xlsx-Table_S6b-Unnamed_2
Genes (171): ABCC8, ABLIM2, ACTC1, ADAM12, ADAMTS18, ADGRG2, ADH1C, ALDH1A1, ANK1, APOC3, ATP13A4, B3GALT5, BBOX1, BHLHA15, BLVRA, BPIFB3, C10orf71, CALB1, CCR10, CD36, CD79B, CDH23, CEMIP, CHDH, CLCN1, CNDP1, CNP, CNTNAP1, CPNE4, CRLF2, CSF3R, CUBN, CYP1A1, CYP1A2, CYP2C18, CYP4A22, CYP7B1, DBX2, DCXR, DDTL, DNAH5, DPP10, DPYS, EDAR, ELN, EMID1, EPB42, EPX, EREG, ESM1, EVX1, FABP4, FABP6, FAM222A, FBN2, FBXO15, FGB, FGG, GAL3ST2, GJA5, GJB1, GLIS1, GREM1, GRHPR, GRIN3B, GRIP1, GRP, GSTA2, GSTA3, GSTA4, GSTT1, GYS2, H1-8, HAAO, HBA1, HBE1, HMGCS2, HPGDS, HSD17B2, HSPA2, HTR1B, ID4, IGFALS, IGLL1, IL20RA, IRF4, ISLR2, JCHAIN, KCNG2, KCNJ4, KLF15, KLF9, KRT14, KSR2, LY6E, LYG2, MAOA, ME1, MEIG1, MOGAT1, MST1, MYH7B, MYL4, NEURL1B, NPR3, NR1D1, NTMT2, OLFML1, OPCML, PARD6A, PCDH7, PEX11A, PIGR, PNPLA3, POU2AF1, PPDPF, PPP1R1A, PRLH, PTER, PYY, RASD1, REG4, REN, RHAG, RIMKLB, SCARB1, SCD, SDSL, SERPINA10, SLBP, SLC10A2, SLC13A2, SLC22A3, SLC25A48, SLC2A11, SLC30A10, SLC46A1, SLC4A1, SLC5A8, SLC6A18, SOCS3, SPTSSB, SSTR2, SUSD2, SYPL1, TCERG1L, TCF24, TENT5C, THRSP, TM4SF1, TMEM164, TMEM196, TMEM229B, TMIGD1, TMPRSS15, TNFRSF13B, TNFRSF6B, TOGARAM2, TSNARE1, TSPO2, TUSC3, UBXN11, VCAN, VEGFD, VNN1, VTN, WIF1, WNT9A, ZBTB20, ZBTB32, ZHX2
